Paper: PMC11700144
Gene lists read by software from the paper's tables and supplementary files (Rummagene). Names were converted to human gene symbols, whatever the organism studied; row order is not kept.

Column: 41598_2024_84521_MOESM2_ESM.xlsx-1_1_Synaptic_Genes_wSNP-Unnamed_7; 41598_2024_84521_MOESM2_ESM.xlsx-1_1_Synaptic_Genes_wSNP-Unnamed_9
Genes (62): ACTN4, ANK2, ASXL3, ATP2B2, CACNA1C, CACNA1I, CC2D1A, CCDC88C, CDH11, CGNL1, CMPK2, CNTN3, CNTNAP2, DCC, DHCR7, DISC1, DMWD, DNAH17, DOCK8, DPP3, FAT1, GBE1, GPC4, GPD2, GRIK5, GRM7, HERC2, HNRNPUL2, HSD11B1, INPP1, ITPR1, JMJD1C, KCNJ10, KDM3A, LAMA1, LMTK3, MACF1, MAP1A, MYCBP2, MYO5C, MYO9B, MYT1L, NF1, NLGN2, NRXN3, PCDHA3, PPP5C, PRUNE2, PSD3, PTDSS1, PXDN, RALGAPB, SCN2A, SCN9A, SENP1, SHANK2, SLC7A5, SMG6, SNX14, STK39, THBS1, UBR1

Column: 41598_2024_84521_MOESM2_ESM.xlsx-1_3_Orthologs_SFARI-SFARI_Human_orthologs; 41598_2024_84521_MOESM2_ESM.xlsx-1_3_Orthologs_SFARI-Unnamed_2
Genes (63): ACTN4, ANK2, ASXL3, ATP2B2, CACNA1C, CACNA1I, CC2D1A, CCDC88C, CDH11, CGNL1, CMPK2, CNTN3, CNTNAP2, DCC, DHCR7, DISC1, DMWD, DNAH17, DOCK8, DPP3, FAT1, GBE1, GPC4, GPD2, GRIK5, GRM7, HERC2, HNRNPUL2, HSD11B1, INPP1, ITPR1, JMJD1C, KCNJ10, KCNS3, KDM3A, LAMA1, LMTK3, MACF1, MAP1A, MYCBP2, MYO5C, MYO9B, MYT1L, NF1, NLGN2, NRXN3, PCDHA3, PPP5C, PRUNE2, PSD3, PTDSS1, PXDN, RALGAPB, SCN2A, SCN9A, SENP1, SHANK2, SLC7A5, SMG6, SNX14, STK39, THBS1, UBR1
